Source: Rummagene, which extracts columns of genes from supplementary tables. Genes are given as human symbols even where the study used another organism, and not in the table's order.

Genes (7): CLTC TRAF6 ADAM17 PTPN14 ATG4B DNAJA3 GRAMD4
Column: 13567_2025_Article_1500.nxml-Table_1-Target_protein

Paper: PMC11934732
